Paper: PMC13436925
Gene lists read by software from the paper's tables and supplementary files (Rummagene). Names were converted to human gene symbols, whatever the organism studied; row order is not kept.

Column: v1.xml-Table_2-Parameter
Genes (9): CFH, CFHR4, CFI, CFHR5, DGKE, CFB, THBD, C3, CD46
